Paper: PMC11829352
Source: Rummagene, which extracts columns of genes from supplementary tables. Genes are given as human symbols even where the study used another organism, and not in the table's order.

Column: 12888_2025_Article_6562.nxml-Table_1-Gene_Name
Genes (5): FAM110B, SCG2, SLIT2, SORCS3, SYTL2
